Paper: PMC9151573
Source: Rummagene, which extracts columns of genes from supplementary tables. Genes are given as human symbols even where the study used another organism, and not in the table's order.

Column: 18_2022_4345_MOESM3_ESM.xlsx-Unique_peptides-Gene_names
Caption: Supplementary file3 (XLSX 138 KB)
Genes (632): AARS1, ABCB7, ABCC1, ABCC2, ABCE1, ABRAXAS2, ABT1, ACAT1, ACBD3, ACIN1, ACOX1, ACSL1, ACSL3, ACTN4, ACTR2, ACTR3, ADAR, ADD3, AFDN, AFG3L2, AGFG1, AHCTF1, AHNAK, AHR, AIFM2, AK1, AKR1B10, AKR1C2, ALB, ALDH3A2, ALDOA, ALYREF, ANKHD1, ANP32B, ANXA2, ANXA4, ANXA5, AP3B1, APEX1, AQR, ARFGAP2, ARFGAP3, ARFGEF2, ARHGAP18, ARPC1B, ARPP19, ASCC3, ASPH, ASPSCR1, ATE1, ATIC, ATM, ATP11C, ATP1A1, ATP2A2, ATP2B1, ATP5F1A, ATP5F1B, ATP5F1E, ATP5ME, ATP5PO, ATP6V1C1, ATP6V1G1, AURKA, BASP1, BAZ2A, BCAP31, BIRC6, BLTP3A, BOD1L1, BRD3, BRD4, BRD7, BRD9, BTF3, BUD13, C1orf35, C3, C5orf24, CACTIN, CALD1, CALR, CANT1, CANX, CAPN2, CAPRIN1, CAPZA2, CARS1, CAST, CBX4, CBX8, CCAR1, CCDC124, CCDC90B, CD59, CDC42, CDK12, CDK7, CDV3, CEMIP2, CERS6, CFDP1, CFI, CFL1, CHMP1B, CHMP2A, CHMP4B, CKAP4, CKAP5, CKB, CLINT1, CLMN, CNN2, CNOT1, COPG1, COPG2, COX6A1, CPNE3, CPS1, CRIP2, CRNKL1, CROT, CSRP1, CSTB, CTCF, CTNNA1, CTNNBL1, CTTN, CUL4A, CUL9, CWC27, CYP27A1, DAAM1, DCD, DCUN1D5, DDX17, DDX21, DDX27, DDX51, DECR2, DEK, DHCR24, DHX9, DIAPH1, DIS3L2, DLST, DNAJA3, DNAJB4, DNAJB6, DNAJC17, DNAJC19, DNAJC8, DNAJC9, DNMT1, DOCK7, DPP3, DPP4, DRG1, DRG2, DST, DUT, DYNC1H1, DYNC1LI1, EDF1, EEF1B2, EEF1D, EEF2, EFHD2, EFTUD2, EGFL7, EHBP1, EHD4, EIF2A, EIF2S2, EIF3B, EIF3G, EIF4A2, EIF4B, EIF4G2, EIF4H, EIF5A, EIF5B, ELOA, ELOF1, EMC3, EML4, ENAH, ENO1, EPB41, EPB41L1, EPB41L5, EPRS1, ESF1, EZR, FAM32A, FAM50A, FAM76B, FAM91A1, FARP1, FASTKD5, FEN1, FIP1L1, FKBP3, FKBP4, FLNA, FLNB, FLOT1, FLYWCH2, FRG1, FSAF1, FSCN1, FTH1, FUS, FUT8, G6PD, GABARAP, GABPA, GALNT6, GAPDH, GCN1, GDI2, GEMIN5, GLTP, GOSR2, GPATCH4, GPD1, GSK3B, GSTK1, GSTP1, GTF2E1, GTF2E2, GTF3C3, HADHA, HADHB, HARS1, HCFC1, HDGF, HDLBP, HINT1, HMGA1, HMGA2, HMGB1, HMGB2, HMGB3, HMGN1, HMGN2, HMGN3, HMMR, HNF1A, HNRNPA0, HNRNPA1, HNRNPA3, HNRNPAB, HNRNPC, HNRNPF, HNRNPK, HNRNPM, HNRNPU, HSDL2, HSP90AA1, HSP90AB1, HSP90B1, HSPA5, HSPA8, HSPA9, HSPB1, HSPD1, HYOU1, IDH2, IGF2BP1, IGF2BP3, IGF2R, IK, ILF3, IMP4, INF2, INPP5D, INTS12, IPO4, IQGAP1, IST1, KDM3B, KHDRBS1, KIF21A, KIF3B, KIF4A, KIF5B, KNOP1, KPNB1, KRAS, KRR1, KRT1, KRT18, KRT7, KRT8, KRT9, KTN1, KYNU, LAD1, LAMP2, LARS1, LASP1, LDHA, LDHB, LGALS1, LMO7, LONP2, LPP, LRIF1, LRPPRC, LRRC47, LTV1, LUC7L, LUC7L3, LUZP1, LYAR, MACF1, MAGED2, MAGOHB, MAP1B, MAP4, MAP4K4, MAPKAPK3, MAPT, MBD2, MBD3, MCAT, MCM3AP, MCM5, MDC1, MDH2, MEAF6, MECP2, MED1, MESD, MISP, MKI67, MLLT6, MORF4L1, MPHOSPH10, MPHOSPH8, MPP1, MRE11, MRPL1, MRPL40, MRPL45, MRPL47, MRPL9, MRPS18A, MRPS5, MRRF, MSH6, MTA2, MTDH, MTHFD1, MTRES1, MTTP, MYDGF, MYH10, MYO1C, NAA35, NCBP2, NDUFA9, NEK9, NELFE, NFAT5, NFIX, NKRF, NMT1, NOL7, NOL8, NOLC1, NONO, NOP14, NOP2, NOP56, NPEPPS, NRDE2, NSD2, NSRP1, NSUN2, NUCLEOLIN, NUDC, NUFIP2, NUMA1, NUP210, NUP214, OCLN, ODR4, OGDH, ORC2, OSBP, P4HB, PACSIN2, PAICS, PAK2, PARP1, PARP4, PAWR, PC, PCBP1, PCBP2, PCF11, PCNP, PDAP1, PDCD5, PDIA3, PDIA4, PDLIM1, PDS5A, PDS5B, PEG3, PFN1, PHB2, PHGDH, PICALM, PIN4, PIP4K2B, PKM, PKP3, PLEC, PLK1, PLS1, PLXNB2, POLR1G, POLR3A, POLR3B, PPFIA1, PPIA, PPP1R10, PRDX1, PRDX2, PRDX6, PRP4K, PRPF6, PRPF8, PRR15, PRRC2C, PRXL2A, PSAT1, PSIP1, PSMA5, PSMB1, PSMB7, PSMC1, PSMD3, PSMD7, PTBP1, PTBP3, PTGR1, PTMA, PTPN23, PYGL, PYM1, RAB23, RAD50, RANBP1, RANBP2, RANGAP1, RBM17, RBM26, RBM33, RBM39, RBM8A, RCL1, REXO4, RFC1, RHEB, RHPN2, RICTOR, RIOK1, RNASEH2B, RNMT, ROCK2, RPL18A, RPL21, RPL23A, RPL27, RPL6, RPL7, RPL9, RPS11, RPS15A, RPS17, RPS19, RPS4Y1, RPS5, RPS6KA1, RPS7, RPS8, RPSA, RRBP1, RRS1, RSL1D1, RUFY1, RUSF1, SACM1L, SARNP, SART1, SDHA, SEC23IP, SEC62, SEPTIN11, SEPTIN7, SERBP1, SERPINH1, SF1, SF3B1, SF3B2, SFPQ, SH3BGRL3, SH3KBP1, SHTN1, SIN3B, SLC25A6, SLC30A9, SLC3A2, SLK, SLTM, SLU7, SMARCA1, SMG8, SMNDC1, SNW1, SOD2, SON, SPATS2, SPMAP2, SPTAN1, SPTBN1, SQOR, SRP14, SRP54, SRP68, SRP72, SRPRA, SRPRB, SSB, STAP2, STAT3, STAU1, STAU2, STEEP1, STIM1, STIP1, STK10, STRIP1, STX2, SWAP70, SYF2, SZRD1, TACC1, TACC2, TACO1, TAF7, TAGLN, TAGLN2, TALDO1, TARDBP, TCEA3, TCERG1, TCOF1, TES, TFAM, TGFBI, THOC2, THRAP3, TIMM44, TJP2, TKT, TLN1, TMA7, TMEM223, TMEM41B, TMEM43, TMX1, TOMM34, TP53, TPD52, TPI1, TPM3, TPM4, TPX2, TRIM24, TRIM28, TRIP4, TRIQK, TRMT10A, TRMT10C, TUBA4A, TUBB, TUBGCP2, TUFM, TXN, TXNRD2, UBA6, UBAP2, UBAP2L, UBR4, UPF1, UPF2, UPF3B, USP36, UTP14A, UTP20, VAPA, VCL, VTA1, WARS1, WASF2, WBP11, WBP4, WDHD1, WDR3, WDR70, XRCC5, XRCC6, YWHAE, YWHAG, YWHAH, YWHAQ, YWHAZ, ZC3H11A, ZC3H15, ZC3H8, ZC3HAV1, ZFC3H1, ZMAT2, ZNF638, ZNF740, ZRANB2, ZYX

Column: 18_2022_4345_MOESM3_ESM.xlsx-Biotinylated_peptides-Gene_names
Caption: Supplementary file3 (XLSX 138 KB)
Genes (12): CHMP4B, CNN3, CTTN, PAK2, RHEB, RWDD2B, ST3GAL5, STOML2, TAGLN, TMED9, TP53, UBE2M

Column: 18_2022_4345_MOESM4_ESM.xlsx-SAINT_probability-prey; 18_2022_4345_MOESM4_ESM.xlsx-SAINT_probability-preyGene
Caption: Supplementary file4 (XLSX 198 KB)
Genes (993): AAAS, AARS1, ABCB6, ABCD1, ABCE1, ABCF1, ABCF3, ABHD14B, ACAA2, ACACA, ACADM, ACADSB, ACADVL, ACAT1, ACAT2, ACBD3, ACIN1, ACLY, ACO2, ACOT1, ACOT7, ACOX1, ACP1, ACSL4, ACTBL2, ACTG1, ACTG2, ACTN4, ACTR2, ACTR3, ADAM7, ADH6, ADRM1, AFDN, AGAP2, AGFG1, AGFG2, AGMAT, AGRN, AHCTF1, AHCY, AHCYL1, AHNAK, AIFM1, AIP, AKR1A1, AKR1B1, AKR1C1, AKR1C3, AKR1D1, ALDH16A1, ALDH18A1, ALDH1A1, ALDH1B1, ALDH2, ALDH4A1, ALDH5A1, ALDH6A1, ALDH9A1, ALDOA, ALDOC, ALYREF, ANKFY1, ANKRD18B, ANKS1A, ANP32E, ANXA4, ANXA6, ANXA7, AP2A1, AP2S1, AP3B1, AP3S1, API5, APOB, APOC3, APPL1, ARAP1, ARCN1, ARF4, ARFGAP2, ARHGAP18, ARHGEF1, ARHGEF7, ARL2, ARPC1B, ASNS, ASPH, ASS1, ATG4B, ATG9A, ATIC, ATP1A1, ATP2A2, ATP5F1A, ATP5F1B, ATP5F1C, ATP5MF, ATP5MG, ATP5PO, ATP6V1A, ATP6V1B2, ATP6V1E1, ATP6V1G1, ATP6V1H, BAG2, BCKDHA, BLVRA, BOLA2, C11orf98, C3, CACYBP, CAD, CALD1, CALM1, CAMSAP3, CANX, CAPZA2, CAPZB, CASP8, CBX3, CC2D1A, CCDC124, CCDC50, CCDC6, CCDC61, CCN2, CCT2, CCT3, CCT4, CCT5, CCT6A, CCT6B, CCT7, CCT8, CDC37, CDK1, CENPV, CEP131, CFL1, CHCHD3, CHD4, CHMP1A, CHMP4B, CIITA, CIP2A, CKAP2, CKAP4, CKAP5, CLASP1, CLIC1, CLIP2, CLPX, CLTA, CLTC, CLU, CNDP2, CNN2, CNN3, CNNM3, COL18A1, COMMD10, COPA, COPB1, COPB2, COPG1, COPS7B, COPZ1, CORO1C, CORO7, COXFA4, CPNE3, CPS1, CPSF6, CPSF7, CPT2, CPVL, CRYZL1, CS, CSDE1, CSE1L, CSK, CSNK1A1L, CTNNA1, CTNNB1, CTNND1, CTTN, CUL4A, CYFIP1, DAB2IP, DARS1, DCAF7, DCTN1, DCTN2, DCTN4, DDI2, DDOST, DDX1, DDX17, DDX19A, DDX23, DDX39A, DDX3X, DDX5, DDX6, DHX9, DIAPH1, DIP2A, DIP2B, DLD, DLST, DNAJA1, DNAJB1, DNAJB11, DNAJC12, DNAJC13, DNAJC7, DNM2, DNPEP, DOCK7, DPYSL2, DRG1, DSC2, DSG1, DSG2, DSP, DSTN, DTD1, DUSP3, DVL3, DYNC1H1, DYNC1I2, DYNC1LI2, DYNLRB1, ECH1, ECHDC1, ECI1, ECPAS, EDF1, EEA1, EEF1B2, EEF1D, EEF1G, EEF2, EEF2K, EFR3A, EFTUD2, EHBP1, EHD1, EHD4, EIF1, EIF2D, EIF2S2, EIF2S3B, EIF3A, EIF3B, EIF3C, EIF3F, EIF3I, EIF3L, EIF3M, EIF4A1, EIF4A3, EIF4B, EIF4G1, EIF4G2, EIF4H, EIF5A, ELAVL1, ELP1, EML4, ENO1, ENO2, EPB41, EPPK1, EPRS1, EPS15, EPS15L1, EPS8L2, ERC1, ERH, ERLEC1, ERLIN2, ERP29, ESD, ETFA, ETFB, EWSR1, EXOC5, EXOSC3, EXOSC4, EZR, FABP1, FABP5, FAF2, FARP1, FARSA, FASN, FAU, FBLIM1, FERMT1, FGA, FGG, FH, FKBP15, FKBP1A, FKBP4, FLNA, FLNB, FLOT1, FLOT2, FN3K, FTCD, FUBP1, FUBP3, FUS, FXR1, G3BP1, G6PD, GAK, GALK1, GALNT16, GAPDH, GART, GATD1, GBE1, GBP1, GCLC, GCN1, GDI2, GEMIN4, GEMIN5, GET4, GFPT1, GGA2, GGA3, GIGYF2, GIT1, GIT2, GLUD1, GMDS, GMPS, GNB4, GOLGB1, GOT2, GPHN, GPRC5C, GPT2, GSTM5, GTPBP1, H1-0, H1-2, H1-4, H2AC14, H2BC13, H3C15, H4C1, HADHA, HADHB, HARS1, HAT1, HAUS6, HCFC1, HDAC6, HDLBP, HEATR9, HGS, HIGD1A, HLA-A, HMGB2, HNMT, HNRNPA0, HNRNPA1, HNRNPA2B1, HNRNPA3, HNRNPC, HNRNPD, HNRNPF, HNRNPH1, HNRNPH2, HNRNPH3, HNRNPK, HNRNPL, HNRNPM, HNRNPR, HNRNPU, HSD17B10, HSD17B12, HSD17B4, HSP90AA1, HSP90AB1, HSP90B1, HSPA1B, HSPA4, HSPA5, HSPA6, HSPA8, HSPA9, HSPB1, HSPD1, HSPE1, HSPH1, HYCC1, HYOU1, IARS1, IDH1, IGF2BP1, IGF2BP2, IGF2BP3, IGF2R, ILF3, ILK, IMMT, IMPDH2, INF2, INTS7, IPO4, IPO5, IQGAP2, IST1, ITPR2, JUP, KANK1, KDM4C, KGD4, KHSRP, KIF13B, KIF16B, KIF21A, KIF5B, KLC4, KPNA2, KPNA6, KPNB1, KRT18, KRT6B, KTN1, LAD1, LAMC1, LAMTOR1, LANCL1, LAP3, LARS1, LASP1, LBR, LDHA, LMNA, LMNB1, LMNB2, LMO7, LPP, LRPPRC, LRRC47, LSM12, LSR, LUC7L2, LUZP1, LYN, LYZ, MACF1, MACROH2A2, MAD1L1, MAGOH, MALT1, MAP4, MAP4K3, MAP4K4, MAPK1, MAPRE1, MATR3, MCCC1, MCM2, MCM3, MCM6, MDH2, MDM2, MED12, MED13, MED4, MEMO1, MGAT1, MIB1, MIF, MLEC, MOGS, MOV10, MPC1, MRE11, MRPL14, MRPS21, MTDH, MTHFD1, MVK, MYADM, MYCBP2, MYH10, MYH14, MYH9, MYL12A, MYL6, MYO1B, MYO1C, MYO5C, NACA, NANS, NAP1L4, NAPA, NARS1, NBN, NDC1, NDRG1, NDUFS1, NDUFS3, NECAP2, NEK9, NFKB1, NFS1, NHERF1, NISCH, NONO, NOP56, NPLOC4, NPM1, NPM3, NQO1, NSF, NUBP2, NUCLEOLIN, NUDC, NUMB, NUP153, NUP155, NUP188, NUP205, NUP210, NUP214, NUP35, NUP54, NUP58, NUP88, NUP93, NUP98, NXF1, OARD1, OFD1, OGDH, OLA1, OS9, P4HA1, P4HB, PABPC1, PABPN1, PAH, PAICS, PARP1, PARP10, PARVA, PAWR, PC, PCBP1, PCBP2, PCK2, PCM1, PCMT1, PCNA, PDCD5, PDCD6IP, PDHB, PDIA3, PDIA4, PDIA6, PDLIM1, PDLIM5, PDXP, PEAK1, PEBP1, PEF1, PEG3, PEX14, PEX5, PFDN2, PFKFB4, PFKL, PFN1, PGAM5, PGD, PGK1, PGPEP1, PHACTR4, PHB1, PHB2, PHGDH, PI4KA, PIBF1, PIGK, PIK3C3, PIK3R4, PIKFYVE, PIPOX, PKLR, PKM, PKN2, PKP2, PLCG1, PLD1, PLEC, PLIN3, PLOD2, PMM2, PMPCB, POLDIP3, POR, PPFIA1, PPIA, PPIB, PPP1CA, PPP1CB, PPP1CC, PPP1R12A, PPP1R21, PPP1R7, PPP4R1, PRAG1, PRDX1, PRDX2, PRDX3, PRDX6, PRKAR1A, PRKCA, PRKDC, PRMT1, PRMT5, PRP4K, PRPF19, PRPF8, PSMA2, PSMA3, PSMA7, PSMB1, PSMB3, PSMC1, PSMC2, PSMC3, PSMC5, PSMC6, PSMD1, PSMD11, PSMD14, PSMD3, PSMD4, PSMD5, PSME3, PTBP1, PTGR1, PTK2, PTPN12, PTPN23, PTRH2, PUF60, PXN, PYCR2, RAB11A, RAB13, RAB14, RAB1A, RAB21, RAB2A, RAB32, RAB4A, RAB5A, RAB5B, RAB5C, RAB6A, RAB6C, RAB7A, RACK1, RAD50, RAE1, RALY, RAN, RANBP1, RANBP2, RANGAP1, RARS1, RASAL2, RAVER1, RBBP4, RBM14, RBM22, RBM39, RBM4, RBMX, RBSN, RBX1, RFC5, RNH1, RNPS1, ROCK2, RPL10, RPL11, RPL12, RPL13, RPL13A, RPL15, RPL18, RPL19, RPL22, RPL23, RPL23A, RPL24, RPL26L1, RPL28, RPL3, RPL30, RPL31, RPL34, RPL35, RPL36, RPL37A, RPL4, RPL5, RPL6, RPL7, RPL7A, RPL8, RPL9, RPN1, RPN2, RPS10, RPS11, RPS14, RPS15A, RPS16, RPS18, RPS19, RPS2, RPS21, RPS24, RPS25, RPS26, RPS27L, RPS28, RPS3, RPS3A, RPS4X, RPS4Y2, RPS5, RPS6KA3, RPS7, RPS8, RPS9, RPSA, RRBP1, RRM2, RSRC2, RUFY1, RUVBL1, RUVBL2, S100P, SAMHD1, SARDH, SART3, SCAMP3, SCFD1, SCP2, SDF2L1, SEC16A, SEC23A, SEC24C, SEC31A, SEH1L, SEL1L, SEPTIN11, SEPTIN2, SEPTIN7, SEPTIN9, SERBP1, SF1, SF3A3, SF3B1, SF3B2, SF3B3, SF3B4, SFPQ, SFXN3, SH3GL2, SHMT2, SIRT3, SLC25A1, SLC25A11, SLC25A13, SLC25A5, SLC25A6, SLC2A1, SLC38A2, SLIRP, SLU7, SMAD3, SMARCA1, SMC1A, SMC2, SMU1, SNAP23, SNAPIN, SND1, SNRNP200, SNRNP40, SNRPD3, SNRPF, SNTB1, SNTB2, SNW1, SNX1, SNX2, SNX27, SNX5, SON, SORBS1, SORBS2, SORD, SORL1, SPAG9, SPCS3, SPR, SPTAN1, SPTBN1, SPTLC1, SQSTM1, SRC, SRP14, SRP54, SRP68, SRP72, SRPK1, SRPRA, SRRM2, SRRT, SRSF1, SRSF11, SRSF2, SRSF6, SSB, SSBP1, SSR3, SSR4, SSRP1, STAM, STAM2, STARD13, STAT1, STAT3, STAU1, STIP1, STK11IP, STMN1, STOML2, STRAP, STT3A, STX7, SUCLA2, SUGT1, SULT2A1, SUPT16H, SUPT5H, SUPT6H, SURF4, SYNCRIP, TAB3, TACC1, TAF15, TARDBP, TBC1D4, TBC1D5, TBCD, TBK1, TCEA1, TCOF1, TCP1, TFRC, TGFBR2, TGFBRAP1, THRAP3, TIAL1, TIMM44, TJP1, TJP2, TKFC, TKT, TLN1, TLN2, TMEM209, TMPO, TNPO1, TNS3, TOMM22, TOMM34, TOP1, TOP2A, TOPBP1, TP53, TPI1, TPM4, TPR, TRA2B, TRAFD1, TRAK1, TRAP1, TRIM14, TRIM15, TRIM25, TRIM28, TRIM47, TRIM71, TRIP4, TSG101, TSLIG3A, TSLIG3B, TST, TTC7A, TTN, TUBA1C, TUBA4A, TUBB, TUBB3, TUBB4B, TUBGCP3, TUFM, TWF2, TXLNA, TXNL1, U2AF1, U2AF2, UBA1, UBA52, UBAP1, UBAP2L, UBFD1, UBQLN1, UBR4, UBXN1, UCHL3, UGDH, UGP2, UQCRC1, USO1, USP10, USP5, USP7, USP9X, UTRN, VARS1, VCL, VCP, VDAC1, VIL1, VIM, VPS11, VPS16, VPS18, VPS26A, VPS26B, VPS35, VPS37A, VPS37B, VPS45, VPS4B, VSNL1, VTA1, VTI1B, WARS1, WASHC2C, WASHC4, WDR1, WDR11, WDR81, WDR91, WRNIP1, XPO1, XPO5, XRCC5, XRCC6, YBX1, YWHAB, YWHAE, YWHAG, YWHAQ, YWHAZ, ZC3H15, ZC3HAV1, ZFYVE16, ZFYVE26, ZFYVE9, ZNF300

Column: 18_2022_4345_MOESM7_ESM.xlsx-qPCR_primer-qPCR
Caption: Supplementary file7 (XLSX 12 KB)
Genes (13): ARG2, BTG2, CDKN1A, GADD45A, MDM2, METRNL, PAK2, PHLDA3, PLAU, PLEKHG1, SESN1, SORCS2, TIGAR

Column: 18_2022_4345_MOESM6_ESM.xlsx-novel-Nearest_Ensembl; 18_2022_4345_MOESM6_ESM.xlsx-novel-Gene_Name
Caption: Supplementary file6 (XLSX 40 KB)
Genes (34): ACHE, ADAMTS7, ADAP2, ADCY1, ANK1, CABYR, CASZ1, CEP85L, CSDC2, DSC3, EGR2, FGF1, GRIP2, IP6K3, JCAD, KIF26B, LAMP3, MAFA, METRNL, NGFR, NTN1, OTOS, PLAU, PLEKHG1, PTCHD4, S1PR3, SNAI3, SORCS2, SPECC1, SSTR5, SULT1C4, TGM5, WIPF3, WNT9A

Column: 18_2022_4345_MOESM6_ESM.xlsx-positive_control-Nearest_Ensembl; 18_2022_4345_MOESM6_ESM.xlsx-positive_control-Gene_Name
Caption: Supplementary file6 (XLSX 40 KB)
Genes (32): ABHD4, ACER2, BTG2, DOCK8, FAM13C, FAS, GDF15, HES2, IGDCC4, INKA2, KITLG, LACC1, LAPTM5, MAST4, MDM2, NECTIN4, NOTCH1, PDE4C, PHLDA3, PLK2, PLK3, POLH, PRODH, PSTPIP2, RRAD, RRM2B, SCN3B, SLC4A11, SPATA18, TRIM22, UNC5B, ZNF385A

Column: 18_2022_4345_MOESM6_ESM.xlsx-negative_control-Nearest_Ensembl; 18_2022_4345_MOESM6_ESM.xlsx-negative_control-Gene_Name
Caption: Supplementary file6 (XLSX 40 KB)
Genes (32): ABCB1, ACSL5, ARG2, ASNS, CLIP1, CREBRF, CYREN, ELF3, FHL3, GK, GPR146, LPIN2, MAFG, MAP1LC3B, MARK4, MBNL2, MICALL1, N4BP2L1, NR1D2, PHF1, PINK1, PPARGC1A, RABGEF1, RAMP1, SERINC5, SIRT1, SLC6A9, STX1A, STX3, SYNJ2, TAX1BP1, TLE4

Column: 18_2022_4345_MOESM2_ESM.xlsx-Hierarchical_clustering_ALL-Gene_names
Caption: Supplementary file2 (XLSX 971 KB)
Genes (251): ABR, ACTB, ACTG1, ACTR2, ACTR3, AGFG1, AKR1A1, AKR1B1, ALDOA, ALYREF, ARGLU1, ARHGDIA, ATAD3B, ATP5F1A, ATP5F1B, ATP5MG, BLVRA, BZW1, CALD1, CAP1, CAPN2, CAST, CBX8, CCDC124, CCDC9, CCNL2, CCT2, CCT4, CD2AP, CFL1, CHMP2A, CHMP2B, CHMP3, CLIC1, CLMN, CNN2, CPLX2, CS, CSRP1, CTTN, CUL5, CWC27, DDX39A, DDX3X, DEK, DENR, DIDO1, DNAH10, DNAJC17, DNAJC21, DNAJC8, DPP3, DSTN, DTD1, DYNC1LI1, EDF1, EEF1D, EEF2, EFTUD2, EIF1AX, EIF2A, EIF4B, EIF4H, EIF5B, ENO1, ESF1, FABP7, FAM50A, FARP1, FBL, FKBP3, FLNA, FSAF1, FSCN1, FUBP1, G6PD, GGH, GSPT1, GTF2E2, GTF3C5, HDGF, HDGFL2, HMGA1, HMGA2, HMGB2, HMGB3, HMGN1, HNRNPA2B1, HNRNPAB, HNRNPD, HNRNPF, HNRNPK, HNRNPU, HSP90AA1, HSP90AB1, HSP90B1, HSPA5, HSPA8, HSPA9, HSPD1, IDH1, IGBP1, INPP5D, INTS12, KIN, KPNA3, KPNB1, LAD1, LDHA, LYPLA2, LYZ, MAP1B, MAP2K3, MAP4, MAP7D2, MARCKS, MDH2, MECP2, MED15, MESD, METTL1, MKI67, MRE11, MRPL1, MRPL40, MRRF, NACA, NDUFS4, NELFE, NHSL3, NMD3, NOLC1, NPEPPS, NPM1, NQO1, NUCLEOLIN, NUDC, P4HB, PAK2, PCBP1, PCBP2, PDAP1, PDIA3, PDLIM5, PFN1, PGK1, PGM1, PHB1, PHGDH, PIN4, PKM, POLR1G, POR, PPIA, PPME1, PPP2R1A, PRDX1, PRDX2, PRDX6, PRPS1, PRRC2A, PSIP1, PSMC2, PSMD11, PSMD3, PSME2, PTPN1, PYGL, PYM1, RAB6A, RACK1, RBBP6, RBM17, RBM27, RBM33, RFC5, RHEB, RPAP3, RPL10, RPL22, RPS19, RPSA, RRBP1, RTRAF, S100A1, S100A4, SARNP, SCAF11, SEC23A, SEC24A, SEC61B, SERBP1, SHTN1, SLC16A3, SMIM15, SMNDC1, SRP54, SRP68, SRRM1, SRRM2, SSR1, SSR3, STAT3, STAU1, STIP1, STPG2, SUB1, SULT2A1, SUMO3, TAF15, TAGLN, TAGLN2, TCEA1, TCERG1, TCOF1, TFAM, TIMM29, TNPO1, TNS3, TP53, TPI1, TPM3, TPX2, TRAP1, TTC1, TTK, TUBA1B, TUBA1C, TUBB, TUBB4B, TXN, UBA1, UBAP2, UBTF, UPF1, UPF3B, USP7, VCL, VCP, WBP11, WDR1, WDR13, YAP1, YARS1, YWHAB, YWHAE, YWHAG, YWHAQ, YWHAZ, ZC3H11A, ZMAT2

Column: 18_2022_4345_MOESM2_ESM.xlsx-Cluster_up_in_SM_down_in_GM-Gene_names
Caption: Supplementary file2 (XLSX 971 KB)
Genes (95): ALYREF, CALD1, CAST, CBX8, CCDC124, CCDC9, CHMP2A, CHMP2B, CHMP3, CLMN, CWC27, DEK, DENR, DIDO1, DNAJC17, DNAJC21, DNAJC8, DTD1, EDF1, EIF1AX, EIF5B, ESF1, FABP7, FAM50A, FKBP3, FSAF1, GGH, GTF2E2, HDGFL2, HMGA1, HMGA2, HMGB2, HMGB3, HMGN1, HNRNPAB, HNRNPD, HNRNPU, INTS12, KIN, LAD1, LYPLA2, MAP1B, MAP4, MAP7D2, MARCKS, MECP2, MESD, MKI67, MRPL1, MRPL40, MRRF, NDUFS4, NELFE, NHSL3, NOLC1, NPM1, NUCLEOLIN, PDAP1, PIN4, POLR1G, PRRC2A, PSIP1, PYM1, RBBP6, RBM27, RBM33, RPAP3, RPL10, RPL22, RPS19, RRBP1, S100A1, SARNP, SCAF11, SEC61B, SERBP1, SLC16A3, SMNDC1, SRRM1, SRRM2, SSR1, STAU1, SUB1, SUMO3, TCERG1, TCOF1, TFAM, TIMM29, TPX2, UBTF, UPF3B, WBP11, WDR13, ZC3H11A, ZMAT2

Column: 18_2022_4345_MOESM2_ESM.xlsx-Cluster_up_in_GM_down_in_SM-Gene_names
Caption: Supplementary file2 (XLSX 971 KB)
Genes (124): ABR, ACTB, ACTG1, ACTR2, ACTR3, AKR1A1, AKR1B1, ALDOA, ARHGDIA, ATAD3B, ATP5F1A, ATP5F1B, ATP5MG, BLVRA, BZW1, CAP1, CAPN2, CCT2, CCT4, CFL1, CS, CSRP1, CUL5, DDX39A, DDX3X, DPP3, DSTN, DYNC1LI1, EEF1D, EEF2, EFTUD2, EIF2A, EIF4H, ENO1, FARP1, FBL, FLNA, FSCN1, FUBP1, G6PD, GTF3C5, HNRNPK, HSP90AA1, HSP90AB1, HSP90B1, HSPA5, HSPA8, HSPA9, HSPD1, IDH1, INPP5D, KPNB1, LDHA, LYZ, MAP2K3, MDH2, METTL1, NMD3, NPEPPS, NQO1, NUDC, P4HB, PCBP1, PCBP2, PDIA3, PDLIM5, PFN1, PGK1, PGM1, PHB1, PHGDH, PKM, POR, PPIA, PPME1, PPP2R1A, PRDX1, PRDX2, PRDX6, PRPS1, PSMC2, PSMD11, PSMD3, PSME2, PTPN1, PYGL, RAB6A, RACK1, RFC5, RHEB, RPSA, RTRAF, S100A4, SEC23A, SEPTIN2, SMIM15, SRP54, SRP68, SSR3, STIP1, STPG2, SULT2A1, TAGLN2, TNPO1, TNS3, TPI1, TPM3, TRAP1, TTK, TUBA1B, TUBA1C, TUBB, TUBB4B, UBA1, UPF1, USP7, VCL, WDR1, YARS1, YWHAB, YWHAE, YWHAG, YWHAQ, YWHAZ

Column: 18_2022_4345_MOESM2_ESM.xlsx-Cluster_up_in_GM_and_SM-Gene_names
Caption: Supplementary file2 (XLSX 971 KB)
Genes (33): AGFG1, ARGLU1, CCNL2, CD2AP, CLIC1, CNN2, CPLX2, CTTN, DNAH10, EIF4B, GSPT1, HDGF, HNRNPA2B1, HNRNPF, IGBP1, KPNA3, MED15, MRE11, NACA, PAK2, RBM17, SEC24A, SHTN1, STAT3, TAF15, TAGLN, TCEA1, TP53, TTC1, TXN, UBAP2, VCP, YAP1
